Paper: PMC7354149
Gene lists read by software from the paper's tables and supplementary files (Rummagene). Names were converted to human gene symbols, whatever the organism studied; row order is not kept.

Column: tlcr-09-03-646.nxml--APC
Caption: HaploX pan-cancer gene panel (605 cancer-relevant genes, HaploX Biotechnology, gene list is provided in **Table S2**)  The gene list of the 605-gene panel used for somatic variation sequencing in this studyTERTTET1TET2TFE3TGFB1TGFBR2TMEM127TMPRSS2TNFTNFAIP3TNFRSF11BTNFRSF14TNFRSF19TNFSF11TNFSF8TOP1TP53TPMTTRAF1TSC1TSC2TSHRTSPAN31TUBB1TYMSU2AF1UBE2IUGT1AUGT1A1UGT1A4UGT1A6UGT1A9VEGFAVEGFCVHLWASWIF1WNT5BWRNWT1XBP1XPAXPCXPO1XRCC1XRCC3XRCC4YAP1YES1
Genes (5): CDH1 GREM1 MUTYH PTEN SDHC

Column: tlcr-09-03-646.nxml--ATM
Genes (5): CDK4 MAX NBN RAD50 SMAD4

Column: tlcr-09-03-646.nxml--AXIN2
Genes (5): CDKN1B MEN1 NF1 RAD51C STK11

Column: tlcr-09-03-646.nxml--BRCA1
Genes (5): CDKN2A MET NF2 RAD51D TMEM127

Column: tlcr-09-03-646.nxml--BRCA2
Genes (5): CHEK2 MITF NTRK1 RB1 TP53

Column: tlcr-09-03-646.nxml--BARD1
Genes (5): EPCAM MLH1 PALB2 RET TSC1

Column: tlcr-09-03-646.nxml--BLM
Genes (5): EXT1 MLH3 PMS1 SDHA TSC2

Column: tlcr-09-03-646.nxml--BMPR1A
Genes (5): EXT2 MRE11 PMS2 SDHAF2 VHL

Column: tlcr-09-03-646.nxml--ABCB1
Genes (49): ABCC1 ABCC11 ABCC2 ABCC4 ABCC5 ABCG1 ABCG2 ABL1 ACSS2 ACTL6A ACVR1 ADCY2 ADH1B ADH1C AKR1C3 AKT1 AKT2 AKT3 ALDH2 ALK ALOX12 AMER1 ANXA5 APC APLF AR ARAF AREG ARID1A ARID1B ARID2 ARMS2 ASNS ASPH ASXL1 ATM ATP7B ATR ATRX AURKA AURKB AXIN1 AXIN2 AXL B2M BAP1 BARD1 BCL2 BCL2L1

Column: tlcr-09-03-646.nxml--BCL2L11
Genes (48): BCL6 BCOR BCORL1 BLM BMPR1A BRAF BRCA1 BRCA2 BRD2 BRD4 BRIP1 BTK BUB1 C8orf34 CACNA1C CADM2 CALR CAMTA1 CAPN2 CARD11 CASP7 CASP8 CBFB CBL CBLB CBR1 CBR3 CCL18 CCND1 CCND2 CCND3 CCNE1 CD274 CD79A CD79B CDA CDC73 CDH1 CDK12 CDK4 CDK6 CDK8 CDKN1A CDKN1B CDKN1C CDKN2A CDKN2B LRMDA

Column: tlcr-09-03-646.nxml--CDKN2C
Genes (48): CEBPA CFD CFH CHD4 CHEK1 CHEK2 CIC CMPK1 CNTNAP5 CREBBP CRKL CRLF2 CSF1R CSF3R CSMD3 CTCF CTNNB1 CUL3 CXCR4 CXXC4 CYLD CYP19A1 CYP1A1 CYP1A2 CYP1B1 CYP2B6 CYP2C19 CYP2C8 CYP2D6 CYP2E1 CYP3A4 CYP3A5 DAXX DDIT3 DDR2 DDX3X DDX51 DHFR DICER1 DNMT3A DOT1L DPYD DSCAM DYNC2H1 E2F7 ECT2L EDN1 EED

Column: tlcr-09-03-646.nxml--EGF
Genes (49): ABRAXAS1 EGFR EIF3A ELAC2 ENOSF1 EP300 EPCAM EPHA2 EPHA3 EPHA5 EPHA7 EPHB1 EPHX1 ERBB2 ERBB3 ERBB4 ERCC1 ERCC2 ERCC3 ERCC4 ERCC5 EREG ERG ERRFI1 ESR1 ESR2 ETV1 ETV4 ETV6 EWSR1 EXT1 EXT2 EZH2 FANCA FANCB FANCC FANCG FANCI FANCL FAT1 FBN3 FBXW7 FCGR2A FCGR3A FGF1 FGF10 FGF19 FGF2 TENT5C

Column: tlcr-09-03-646.nxml--FGF23
Genes (49): FGF3 FGF4 FGF5 FGF6 FGF7 FGF8 FGF9 FGFR1 FGFR2 FGFR3 FGFR4 FH FLCN FLT1 FLT3 FLT4 FNTB FOLR3 FOXA1 FOXK2 FOXL2 FOXM1 FOXP1 FOXP2 FUBP1 FUS GAB2 GALNT14 GATA1 GATA2 GATA3 GATA6 GEMIN6 GEN1 GGH GK5 GLI1 GLIPR1 GLRX GMEB1 GNA11 GNAQ GNAS GPER1 GPRIN2 GPX5 GREM1 GRIN2A GSK3B

Column: tlcr-09-03-646.nxml--GSR
Genes (44): GSTA1 GSTM3 GSTP1 H3-3A HDAC2 HGF HIF1A HJV HLA-G HMGA2 HMGCR HNF1A HNF1B HOXB13 HRAS HSD17B3 HSD3B2 HSP90AA1 HSPA5 HTRA1 IDH1 IDH2 IFNL2 IFNLR1 IGF1R IGF2 IGFBP3 IKBKE IKZF1 IL13 IL16 IL1B IL23R IL7R INHBA INPP4B IRF4 IRS2 JAK1 JAK2 JAK3 JUN KCNJ5 KDM5A

Column: tlcr-09-03-646.nxml--KDM5C
Genes (48): KDM6A KDR KEAP1 KIF1B KIT KLF4 KLLN KMT2A KMT2B KMT2C KMT2D KRAS KRT14 KRT15 KRT5 LARP4 LATS1 LATS2 LBR LGR5 LIG3 LMO1 LRIG3 LRP1B LRP2 LYN MAD1L1 MAP2K1 MAP2K2 MAP2K4 MAP3K1 MAP4K4 MAPK1 MAPK3 MAPKBP1 MAX MCL1 MDC1 MDM2 MDM4 MED12 MEF2B MEN1 MET MGAT4A MITF MKI67 MLH1

Column: tlcr-09-03-646.nxml--MLH3
Genes (49): MPL MRE11 MSH2 MSH3 MSH6 MST1R MTHFR MTOR MTUS1 MUTYH MYC MYCL MYCN MYD88 MYOD1 NAB2 NAT2 NBN NCOA1 NCOA3 NF1 NF2 NFE2L2 NFKBIA NKX2-1 NOS3 NOTCH1 NOTCH2 NOTCH3 NOVA1 NPM1 NQO1 NQO2 NR1I2 NR4A3 NRAS NRG1 NSD1 NT5C2 NTRK1 NTRK2 NTRK3 NUP93 NUTM1 OPRM1 OTOS PAK1 PALB2 PALLD

Column: tlcr-09-03-646.nxml--PARD3B
Genes (49): PARP1 PAX3 PAX5 PAX7 PAX8 PBRM1 PCBP1 PDCD1 PDCD1LG2 PDGFB PDGFRA PDGFRB PDPK1 PGR PIGB PIK3CA PIK3CB PIK3CD PIK3CG PIK3R1 PIK3R2 PIM1 PLAUR PLCG2 PLIN2 PMS1 PMS2 POLD1 POLE POR PPIB PPP2R1A PPP2R2A PRDM1 PRDX4 PREX2 PRKACA PRKACB PRKAR1A PRKCI PRKN PRSS1 PSME2 PTCH1 PTEN PTGER4 PTGES PTGS2 PTN

Column: tlcr-09-03-646.nxml--PTPN11
Genes (49): PTPRD PTPRT PZP RAC1 RAD21 RAD50 RAD51 RAD51B RAD51C RAD51D RAD52 RAD54L RAF1 RARA RB1 RBFOX1 RBM10 RECK RECQL RECQL4 REL RET RGS5 RHBDF2 RHEB RHOA RICTOR RIF1 RILP RIT1 RNASEL RNF43 ROBO2 ROS1 RPS6KB1 RPTOR RRAS2 RRM1 RSF1 RUNX1 SBDS SCN10A SDHA SDHAF2 SDHB SDHC SDHD SELE SELL

Column: tlcr-09-03-646.nxml--SEMA3C
Genes (49): SETBP1 SETD2 SETD7 SF3B1 SH2B3 SHMT1 SHOX SLC15A2 SLC19A1 SLC22A1 SLC22A16 SLC22A2 SLC22A4 SLC22A5 SLC28A1 SLC28A2 SLC29A1 SLC31A1 SLCO1B1 SLCO1B3 SLX4 SMAD2 SMAD3 SMAD4 SMARCA4 SMARCB1 SMO SOCS1 SOCS6 SOD2 SOX10 SOX2 SOX9 SPEN SPINK1 SPOP SRC SRD5A2 SRSF2 SS18 STAG2 STAT3 STK11 SUFU SULT1A1 SUZ12 SYK SYNE1 TBX3

Column: tlcr-09-03-646.nxml--TERC
Genes (48): TERT TET1 TET2 TFE3 TGFB1 TGFBR2 TMEM127 TMPRSS2 TNF TNFAIP3 TNFRSF11B TNFRSF14 TNFRSF19 TNFSF11 TNFSF8 TOP1 TP53 TPMT TRAF1 TSC1 TSC2 TSHR TSPAN31 TUBB1 TYMS U2AF1 UBE2I UGT1A1 UGT1A4 UGT1A6 UGT1A9 VEGFA VEGFC VHL WAS WIF1 WNT5B WRN WT1 XBP1 XPA XPC XPO1 XRCC1 XRCC3 XRCC4 YAP1 YES1
